Gene lists read by software from the paper's tables and supplementary files (Rummagene). Names were converted to human gene symbols, whatever the organism studied; row order is not kept.

Genes (7): CD52, CD5, CD38, TNFRSF8, CD7, CD4, CCR4
Column: v1.xml-Table_2-Target

Paper: PMC9220798
